Source: Rummagene, which extracts columns of genes from supplementary tables. Genes are given as human symbols even where the study used another organism, and not in the table's order.

Genes (25): MIA3, DSC1, GPI, LSR, GPRC5C, SEMA4G, DSC2, VNN1, ALPL, NCLN, GPC1, PLXNB1, EMC1, ITGA5, EPCAM, CLPTM1, CDHR5, PVR, TGFBR1, QSOX2, FXYD1, LDLR, FGFR4, RPN2, C3
Column: 12936_2024_4913_MOESM1_ESM.pdf-0-DSG2

Genes (26): CTSD, EPHA2, PON1, TIMD4, LILRB5, ICAM1, FCGR2B, CRB3, TMED7, CD163, SSR1, HEPACAM, TMX2, CALU, TMX3, NEU1, PLXNB2, FAS, FCGRT, TMEM123, B2M, CXADR, SDC4, DPEP1, CANX, NPC1
Column: 12936_2024_4913_MOESM1_ESM.pdf-0-Unnamed_1

Genes (24): DAG1, FGB, LMAN2, TF, APLP2, CD59, CD47, TMED9, CD40, TM9SF1, STIM1, LAMP1, LAMP2, M6PR, INSR, CDH2, MCAM, RPN2, SORT1, LGALS3BP, EFNB1, MPZL2, IL6ST, ADAM10
Column: 12936_2024_4913_MOESM1_ESM.pdf-0-without_an_N-terminal_domain_190

Genes (179): VNN1, TMX2, PON1, FCGRT, CANX, CEACAM6, ATP6AP2, NCLN, VASN, SDC2, LMAN2L, ASGR1, BPNT2, SEMA4G, MME, LEPR, ATP6AP1, CD40, GOLIM4, ITFG1, CD14, CDH1, SLC31A1, PLXNB2, CEMIP2, GYPC, GGT1, SLC44A1, DSC3, CD46, ACP2, CLU, DSG1, ICOSLG, CERS2, NPC1, MPZL2, BCAM, MAN2A1, B2M, TMX3, ENPEP, CLEC4M, F11R, MCAM, MAGT1, GGT5, SCARB1, DPP4, TFRC, ABHD12, CANT1, PLD3, LGALS3BP, SDC1, IGSF1, NECTIN2, EMC1, GALNT1, TMED4, ICAM1, NCSTN, RPN1, TMPRSS6, PVR, ARSL, FAS, MSR1, DPEP1, HSD11B1, LAMP1, SSR1, ASGR2, BSG, PLXNB1, VTN, STT3A, HSD17B2, STIM1, EPHB4, SDC4, CDH2, ECE1, GLG1, CD59, LDLR, TMX4, HEPACAM, LSR, INSR, M6PR, SLC3A1, CD47, ENPP1, BST2, CD276, CEACAM1, NAALADL2, LMAN2, CLPTM1, GPC1, SLC39A14, TM9SF3, GPRC5C, ATP1B1, SLC3A2, ERBB2, FXYD1, EFNB1, GPI, TF, CD99, PLXNA1, EPCAM, SERPINA1, GPC3, STT3B, TM9SF1, DSC1, IGF2R, FXYD2, FAM234A, FCGR2B, ATP1B3, CALU, CRB3, FGB, MTDH, LILRB5, FGFR4, PTGFRN, CADM1, CXADR, SLC13A5, C3, TGFBR1, CALR, CDHR5, MIA3, CD99L2, PTK7, GOLM2, APLP2, EPHA2, IL6ST, DAG1, NEU1, TMEM123, MPZL1, NT5E, KTN1, TIMD4, GPC6, CD81, ALCAM, ANPEP, SORT1, CKAP4, COMT, ALPL, TMED9, CPD, DSG2, TMED7, TOR1AIP2, DSC2, GGCX, LAMP2, CD163, TFR2, XPNPEP2, ROBO1, CTSD, RPN2, ASPH, EGFR, QSOX2, ADAM10, IGSF8
Column: 12936_2024_4913_MOESM3_ESM.xlsx-Hepatocyte_surface_proteins-Gene_name

Genes (9): ITGA1, ITGAM, ITGB1, ITGA5, ITGA6, ITGA2, ITGB3, ITGAV, ITGB2
Column: 12936_2024_4913_MOESM3_ESM.xlsx-Integrin_chain_constructs-Gene_name

Genes (1048): SARAF, CDSN, ERBB3, SQLE, ENG, CD151, SLC12A9, PTDSS1, EXTL2, LTBP3, SLC22A10, SDCBP, SLC15A1, NPC1L1, MGAT5, HMOX1, TGFBR2, LRP5, SCAMP4, STS, PTPRD, SLC5A12, KRTCAP3, SLC2A8, TMUB1, COL1A2, FN1, ATP11A, STEAP3, RTP3, EFNA1, GINM1, UGT2A3, TMEM33, RHBDD1, TMEM222, GPNMB, PIGG, FLNA, NDFIP1, CALHM5, SLC39A6, MFSD8, ATP7A, RUSF1, TMBIM6, PLLP, TSPAN14, TMEM259, FLVCR1, FCGR2A, SLC39A5, IFI6, CD52, SLC46A3, VSIG4, KIAA0319L, ANO10, CD58, RRBP1, TXNDC15, BRI3, TMEM147, C6orf89, HVCN1, CD164, S100A10, SLC19A3, LYVE1, C19orf12, CDHR2, TMBIM1, ITGA2, ABCC9, SLC1A5, HNRNPK, VDAC2, SLC6A6, OLR1, FAM20B, TSPAN13, ATP13A3, AQP3, ZDHHC9, TMEM69, SLC25A5, HIGD1A, CFH, RAB5C, ERAP2, TMEM131, CXCL16, TMEM205, TECR, SLC22A9, TMED1, SCAMP2, FCGR3B, SLC67A1, STEAP1, ATP6V0A2, CRTAP, ZDHHC4, LPGAT1, INSIG2, SUN1, IFNGR1, CISD2, ATL2, TCTA, CYP51A1, SLC26A1, LMBRD2, TLCD4, ACSL3, F2, MARVELD2, TMEM131L, MFAP3L, TXNDC11, TP53I11, BGN, GLMP, SLC16A10, RAMP1, BCAP31, TMEM183A, ACSL6, ATP12A, FXYD5, LIFR, MMGT1, NSDHL, TAPBP, LRRC8D, HACL2, LMBR1, SUN2, PHLDB2, EI24, IL1RAP, LRRC8E, SLC1A4, SLC38A10, SLC20A2, SCAMP3, TM2D2, SLC17A5, YIPF4, SLC6A9, FGFRL1, UGT1A9, RHOT2, CNTNAP2, ABCA6, MMP15, SLC66A2, ACVR2A, VCAM1, ODR4, ATP2C1, CD7, FLT1, CD274, CLMN, L1CAM, NAT2, ICAM3, LAPTM5, TMEM127, SOAT2, EMP1, ART4, PGRMC2, TSPAN6, ARSH, TMEM140, MFSD2A, PIP4P1, TMEM63A, CRLF1, SLC38A9, CADM4, SLC2A2, ABCB1, ENTPD2, RTP4, TCIRG1, VAMP7, PNKD, PRNP, AHSG, JAG1, TMEM41A, FAM241B, BTN3A3, SLC23A1, ATP11C, FPR1, BTN2A1, SPCS3, SLC12A2, CD38, YBX1, RHBDF2, EPHA1, XPR1, SLC23A2, SLCO4C1, SLC25A4, TMEM161B, TREH, CD53, TRPM5, UNC93A, KLB, STX3, ATP2A3, PDLIM5, VEZT, PKM, TMEM39A, SLC9A7, FCER1G, FOLH1, RNF128, PIGT, STX2, MBOAT7, WDR82, TMEM50B, MOSPD1, PLP2, TMEM9, RHAG, ERLIN1, ADCY9, BSCL2, ATP2A2, TMTC4, TMEM256, FOLR2, KCNJ16, CNNM3, QSOX1, SYPL1, ATP2B3, ORM1, ATPSCKMT, FLVCR2, SLC5A6, TMEM176B, TMEM87A, APOB, ACVR1, ATP2B1, ABCC1, ATP7B, DDOST, SCAP, SSR3, RAB5IF, CLPTM1L, ENPP3, TMEM230, TMC4, ATP10D, SLC29A1, TTC17, TMEM176A, UBXN8, TMEM82, RFNG, ABCA5, TMEM169, TEX2, SLC30A7, VDAC3, NAT8, FAM241A, DPP7, SGCD, SLC38A12, C5orf15, PDGFRA, DEGS1, ITGB5, CD9, ABCB4, TMUB2, TM9SF4, GNPTG, SLC7A10, DPY19L3, VANGL1, ATL3, IL18R1, SERPING1, ACVR1B, APMAP, LGR4, LNPEP, ALOX5AP, LRRC25, HPX, TMEM14B, TMEM248, LRP1, HIGD2A, ITPR2, TCTN3, MTUS1, CRELD1, RNF5, IL17RC, SLC27A4, GALNT2, ATP6V0C, SLC2A3, SLCO1B1, FADS1, MLF2, STX4, COL3A1, MGST1, CLDN14, SLC7A1, CLSTN3, PLPP3, ITGB2, NIPA2, ABCG8, SERINC5, SLC4A1, TRPV2, C1orf162, MYOF, ATP6V0A1, ITIH2, AQP1, ABHD13, CLDN6, SLC75A1, CRIM1, SNX14, TSPAN33, CDC50A, PTPRG, SLC12A6, FAABTP, HERPUD2, TMEM126A, DCBLD1, IL1R1, APOL1, C4BPB, SLC2A14, RTN4, VKORC1, NAALADL1, KCNJ8, B3GNT2, XK, ANO1, GAPDH, DNAJC25, ADGRG6, AMBP, MFF, TAPBPL, CYBRD1, TPCN2, PTPRC, ITPR1, PLAAT4, PTAFR, KMO, REEP4, SLC16A1, SLC6A8, CD4, TMEM63B, TMEM106C, MFSD1, SLC7A2, TMCO4, DNAJC22, ATP6V0E1, SLC22A1, ADIPOR2, ABCC3, ACSL1, CD109, OSTM1, SEC62, AMFR, C4BPA, MGAT2, SERINC1, NPTN, IMMT, PIGR, SLC46A1, DAGLB, CAV1, SLC5A1, SLC4A2, SPTSSA, IL10RB, TMEM45A, ST3GAL6, HP, C5AR1, TMEM45B, SLC43A3, MARCO, LHFPL2, AGRN, ST6GALNAC6, ENTPD7, GDPD1, GOLT1A, SIGIRR, MACF1, ENTPD1, SLC20A1, ABCG2, GGT7, FKBP11, IGF1R, TEX261, PGAP6, SLC22A3, TSPAN7, SLC1A2, LAPTM4A, ESAM, LETMD1, JTB, SLC2A1, SLC38A2, JAGN1, PARL, SERINC2, NUP210, SYVN1, ERGIC2, FGFR2, BACE1, TM2D3, ARMH3, RNF13, CP, YIF1A, SLC26A6, SLC2A4, CLCN3, CLCC1, SLC5A9, SLCO2B1, SLC30A5, IFNAR1, SLC10A1, VAPB, SSR4, RCE1, SSR2, REEP5, MEGF9, ATP6V0E2, COL6A2, CLDN1, DHCR24, SIGLEC1, IFITM2, SLC15A4, CYB561D2, SLC44A2, TMEM214, APP, RDH10, PTTG1IP, ECE2, TMEM41B, SLC39A1, TLCD3A, ABCC2, IFI30, LEPROTL1, MCEMP1, TMEM181, TMX1, TMEM43, LRRC37A, SLC35F5, STAB1, CD55, MPDU1, YIF1B, ADGRE5, ATRAID, A2M, SLC28A1, IGFBP3, SLC41A3, TMEM68, OCLN, SLC6A1, TMEM59, NOTCH2, TNFRSF1B, PAQR7, TM7SF3, IFI27, MSLN, TSPAN3, TMEM14A, GRINA, ATP2B4, TMEM179B, KIDINS220, ARV1, PECAM1, TSPAN9, MLEC, NOMO3, TMEM101, FSTL1, TMEM219, SLC39A8, OSTC, ZMPSTE24, CNGA1, MRGPRF, TMEM102, NCKAP1L, TM7SF2, TGOLN2, TNFRSF12A, TSPAN12, ACKR3, KDR, VKORC1L1, HACD3, GPR39, ALG11, PCDH1, SLC25A3, SEMA4B, ZFPL1, SERINC3, EDNRB, RNF139, SLC27A3, WDR83OS, STOM, CLCN5, IL17RB, APOL6, NPR2, CD36, SYNJ2BP, HSD17B12, ANGPTL4, SPPL2A, CLIC4, FADS2, ENTPD6, HACD2, TMPRSS2, FURIN, ACBD4, PTPRF, ANKH, AGTRAP, CXCR1, FKBP8, SLC11A2, FPR2, TMT1A, TMEM14C, ARMCX3, SLC27A2, MARVELD3, VAMP2, ABHD3, MIMS2, SLC2A10, ATP13A1, TMEM51, MS4A6A, EVA1A, UGT3A1, ELOVL1, SORCS2, ACMSD, PTPRM, SLC30A1, TAOK2, CA14, GJB2, ESYT1, ENPP4, SLC35D2, TMEM120A, TNFRSF1A, STIMATE, TNFRSF14, SLC43A1, SLC6A11, TGFBR3, SLC39A9, SIRPA, SLC19A1, RHOT1, SLC16A3, ATG9A, MYORG, VIPR1, PIGV, F3, SCCPDH, SMIM19, ALG3, DCN, HJV, NHERF1, IL13RA1, TMEM135, TAP1, LEPROT, TMTC3, SLC50A1, GOLGA5, MGAT4B, TM4SF5, GCGR, SLC4A4, ANTXR2, ELFN1, ABCB11, CREG1, MGAM, ACP1, APOL2, SUSD2, PTPRA, NAGPA, TMED2, GJB1, PTPRK, STX7, TSPAN8, ADIPOR1, RETREG1, TMBIM4, AQP11, RHBDD3, TMEM128, SLC2A13, LRP10, GDF15, TMEM106B, LMBRD1, HS2ST1, SPCS2, CCDC167, PERP, CNNM2, DAD1, VAMP4, ATP9B, TRPM7, VAMP3, SORL1, TMEM141, TYRO3, CLDN12, OSMR, PIGS, TYROBP, UNC50, SLC7A11, GLT8D1, TMEM109, CCDC90B, SGMS2, CNOT1, CD82, SLC61A1, GHITM, NDFIP2, LRRC8C, CLDN3, PTPRS, GFRA1, RNF103, SFT2D1, AGTR1, VNN2, LCAT, CLDN2, SIGLEC9, STAB2, AIG1, AQP9, STEAP4, SCAMP1, ADGRA3, MACO1, FADS3, TMEM258, BAX, ASPN, SPPL2B, FCGR3A, GOLM1, TM6SF2, CEACAM8, YIPF5, CUTA, ABCA2, ITGA1, SLC30A10, AGPAT2, DLK1, SLC17A2, VAMP8, AGPAT5, LY6E, PROM1, FNDC4, CEPT1, DNAJC14, SEC61A1, CAV2, NECTIN3, TNFRSF10B, RETREG2, CYBB, LY6D, GRN, DPY19L4, ATP8B1, ENTPD8, SLC10A5, CD44, YIPF3, PTPRJ, RELL1, CMTM3, LRBA, TNFRSF10A, MET, BLCAP, LPCAT3, ATRN, ITGAM, WBP1L, BFAR, ROBO3, RNFT1, PEX11B, ERAP1, SMCO4, CPM, VAMP5, VMP1, MPDZ, CHPT1, LRP6, TM4SF1, TSPAN4, SURF4, TMEM220, ELOVL5, C2CD2L, BMPR1A, PNPLA2, FAM8A1, SEC22B, SLC39A4, CCDC47, MPEG1, VDAC1, ITGA7, CLIC1, C11orf24, IFITM3, SLC6A12, KNG1, PSEN1, C4A, SLC33A2, BRI3BP, RNF149, TMEM263, ITGB3, FGA, LYSMD3, HM13, SLC39A10, LAPTM4B, P2RX4, SLC38A3, COL6A1, F5, TSPAN31, TMEM9B, SLC12A7, MYH9, BTD, ANO6, TPCN1, SLC39A7, EVI2B, STX8, FAM171A1, PIEZO1, ITGA2B, PANX1, SLC47A1, DPY19L2, CD302, NINJ1, SC5D, MEGF8, SYPL2, TRPM8, SLC22A5, SDC3, DYSF, LYNX1, SLCO1B3, IFNGR2, TMEM161A, PGRMC1, SLC30A6, MS4A7, ADAM9, TMCC1, TM4SF4, UBA5, SLC35B2, EMP2, BTN3A1, TMEM254, CLEC1B, SCARB2, SLC22A23, CD74, STEAP2, NIPA1, PSENEN, SLC12A4, KIAA2013, PLXNA2, ST3GAL1, TMEM37, DGAT2, TM9SF2, ABCC4, TMEM53, SLC6A14, ITGAX, ESYT2, TMC5, CPQ, TMEM203, GPAA1, ATP1A1, TLR3, ORAI3, PFDN1, GPR155, SFT2D3, ANKRD46, CMTM8, SFT2D2, TOR1AIP1, ATP9A, ABCA1, LGR5, REEP3, RNF167, TMEM184C, PAQR9, SLC33A1, SLC22A7, CCPG1, FDFT1, HS3ST3B1, RNF130, HFE, STX6, SLC67A2, CLCN2, UNC5CL, LMAN1, ITGAV, ITM2C, BCHE, PACC1, SYNGR2, IL6R, SLMAP, NCEH1, B3GALT6, RETREG3, SLC38A1, CLEC12A, IFNAR2, NIPAL1, TMED10, LAMB2, TMEM134, MGST3, NRP1, MAL2, CDH5, DHRS7, RNF19A, SLC35E1, CLTRN, TMEM209, CSF1R, MSMO1, PARD3, ACBD5, MTNAP1, INHBE, CD63, SLC13A3, ATP6V0B, LPCAT1, SLC16A2, ATP8A1, REEP6, CRLS1, COL1A1, ARL6IP1, ITGA6, ADAM17, SULF2, NUSAP1, RNF185, MRC1, ERGIC3, TNFSF10, CALCRL, SLC40A1, GPR107, TMEM160, CGN, ATP2B2, SLC41A2, ACSL5, DHCR7, ABCC6, IL4R, TM2D1, CDIPT, BNIP2, VTI1B, GPR108, CD177, TP53I13, KCNN2, TIMP1, TMEM62, FNDC3A, ELOVL6, CD1D, ST7, NOMO2, VAPA, SLC39A11, SLC35A1, APOH, CLDND1, SLC44A3, RHBDD2, FAM162A, ACTN1, ATP1A3, ITGAL, ERGIC1, CMTM6, CLEC4G, ZDHHC5, SRPRB, SLC7A5, ICAM2, SLC35B1, FKRP, TFPI, ITGA5, MOSPD2, KRTCAP2, ADRA1A, NEO1, TMCO1, MERTK, ITM2B, LMF2, AGPAT3, TTYH3, TMEM97, MICA, INSIG1, ABCG5, LTBR, ITGB1, PDE3B, CLRN3, WLS, LRRC59, CNNM4, S1PR1, ZDHHC20, SLC10A7, SLC16A13, AOC3, TMEM245, SLC1A1, BST1, SLC2A9, SLC38A5, SLC19A2, CNIH1, SLC9A9, SIDT2, SIGMAR1, IFITM1, B4GALT1, EBP, GPAT4, PLAAT3, SLC17A3, MYADM, TRAM2, HPN, MIA2, SLC16A7, FNDC3B, CYB561, LRRC8A, RER1
Column: 12936_2024_4913_MOESM3_ESM.xlsx-Excluded_ectodomains-Gene_name

Genes (175): CANX, INSR, CLEC4M, GGCX, CD276, LMAN2, FAS, ATP1B3, MAN2A1, BPNT2, XPNPEP2, ASGR1, LILRB5, ITFG1, CLPTM1, ICAM1, GGT5, NCSTN, DSG1, COMT, TMX4, CPD, NEU1, CD46, GLG1, FGFR4, FCGR2B, NECTIN2, KTN1, SDC2, DAG1, CDHR5, IL6ST, TFRC, TFR2, TOR1AIP2, FAM234A, SEMA4G, GPC3, HSD11B1, DPP4, EPHA2, SDC1, BSG, M6PR, DSC1, TMX3, NPC1, SLC44A1, RPN1, MPZL1, SDC4, EMC1, STT3B, DPEP1, ATP1B1, CLU, CD81, TMED7, ENPEP, APLP2, VTN, CD59, ICOSLG, ENPP1, CD14, BST2, MME, TIMD4, SLC3A1, SLC13A5, ALCAM, C3, IGSF1, EGFR, DSC2, GPC1, SORT1, IGSF8, SLC3A2, LSR, FXYD1, TGFBR1, FXYD2, MSR1, DSG2, SSR1, TF, PTK7, GPC6, LAMP2, DSC3, PTGFRN, HSD17B2, MIA3, CKAP4, ECE1, CD47, PLXNB1, MAGT1, CADM1, NCLN, F11R, GOLM2, TM9SF3, LMAN2L, LDLR, PLXNB2, GALNT1, GGT1, SLC39A14, VASN, LAMP1, ROBO1, SLC31A1, CEMIP2, ABHD12, VNN1, EFNB1, ATP6AP2, CANT1, ALPL, MTDH, TM9SF1, CEACAM1, LGALS3BP, PVR, SCARB1, ANPEP, IGF2R, CALU, HEPACAM, CRB3, GYPC, ADAM10, CDH1, CALR, GPRC5C, ADGRL2, MCAM, ATP6AP1, CD99L2, FGB, PLD3, EPCAM, ARSL, TMEM123, CD99, STT3A, FCGRT, TMED9, EPHB4, PON1, B2M, CD163, LEPR, TMED4, CXADR, PLXNA1, CEACAM6, CDH2, CD40, ASGR2, CTSD, BCAM, NT5E, SERPINA1, ERBB2, RPN2, STIM1, TMX2, QSOX2, GPI, MPZL2, CERS2
Column: 12936_2024_4913_MOESM4_ESM.xlsx-S_vs_N_heat_maps-Unnamed_4

Genes (68): CANX, GGT5, VTN, BPNT2, GYPC, GPC1, CLPTM1, SLC3A1, CERS2, TIMD4, ENPP1, SEMA4G, LDLR, CPD, BSG, GPI, BST2, FGFR4, CD99, TGFBR1, GGCX, ENPEP, HSD17B2, TMX4, ASGR2, ATP1B1, TFRC, CD47, PLXNB2, ECE1, ASGR1, PTK7, IGF2R, PVR, SDC4, EPCAM, FAM234A, MAN2A1, GGT1, INSR, BCAM, DPP4, HEPACAM, DSG1, CD14, SLC3A2, CALR, ALPL, MIA3, SSR1, GALNT1, CANT1, TF, C3, ALCAM, CDHR5, APLP2, PTGFRN, MAGT1, XPNPEP2, FCGR2B, TMED7, ATP1B3, CEMIP2, ANPEP, MSR1, CLEC4M, CD163
Column: 12936_2024_4913_MOESM5_ESM.xlsx-Interactions_above_S_to_N_5-Unnamed_5

Paper: PMC11098746
